Gene lists read by software from the paper's tables and supplementary files (Rummagene). Names were converted to human gene symbols, whatever the organism studied; row order is not kept.

Genes (911): A4GNT, AARS1, AARSD1, ABCB9, ABCC2, ABHD16B, ABI2, ABT1, ACAD10, ACAD9, ACAT1, ACAT2, ACOT2, ACOT4, ACOX1, ACP2, ACSM6, ACSS2, ACTRT3, ACYP2, ADAM15, ADAMTS13, ADAMTS7, AGBL2, AHCY, AIDA, AK5, AKAP5, ALDH2, AMBRA1, AMIGO3, AMT, AP4B1, AP4M1, APEH, APOA5, APOB, APOC1, APOC2, APOC4, APOE, AQP7, ARFGAP2, ARFRP1, ARHGAP1, ARIH2, ARL4D, ARL6IP4, ARMC8, ARMH3, ARPC1A, ARPC1B, ARSA, AS3MT, ASAH1, ASIP, ATG13, ATM, ATP2A1, ATP5MF, ATP5MK, ATP6V0A2, ATP8B4, ATRIP, ATXN2, ATXN2L, AURKB, AXL, B9D2, BAG2, BANP, BBS7, BCAM, BCAP29, BCAR1, BCAS2, BCKDHA, BCL2L15, BCL3, BEND6, BET1L, BGLAP, BNIP1, BORCS6, BORCS7, BRAP, BRCA1, BROX, BSN, BTN1A1, BTN2A1, BTN2A2, BTN3A1, BTN3A2, BTN3A3, BUD13, BUD31, C11orf65, C12orf43, C18orf54, C1QTNF4, C2orf68, C2orf69, C3orf18, C3orf62, CACFD1, CACNA2D2, CALHM2, CAMKK2, CAMKV, CARF, CARMIL1, CATSPERB, CAV1, CAV2, CBLC, CBX5, CCDC62, CCDC71, CCDC88C, CCDC97, CCNA2, CD19, CD28, CDA, CDHR4, CDK2AP1, CDK3, CEACAM16, CEL, CELF1, CEP250, CEP70, CFAP43, CFAP58, CFDP1, CHAC2, CHAF1A, CHD3, CHKB, CHMP4B, CHRNA3, CHRNA5, CHRNB4, CHST6, CHTF8, CHURC1, CIMAP1A, CIMAP1B, CKAP5, CLEC18A, CLIP1, CLN3, CLPTM1L, CNNM2, CNPY4, CNRIP1, COG4, COG5, COG8, COL17A1, COPS6, COPZ1, COQ5, COX15, COX6A1, CPNE1, CPSF4, CPT1B, CREB3L1, CSTPP1, CTC1, CTRB1, CTSH, CUEDC2, CUL5, CUTC, CUX2, CWH43, CXXC5, CYB561D2, CYB5D1, CYP20A1, CYP2A6, CYP2C18, CYP2C19, CYP2C8, CYP2C9, CYP3A43, CYP3A5, CYP3A7, DAG1, DALRD3, DCAF12, DCAF4, DCLRE1B, DCST1, DCST2, DDB2, DDX19A, DDX19B, DGKZ, DHX58, DMRT1, DMTN, DNAH2, DNAJA1, DNAJB4, DNAJC5, DOCK3, DOK2, DPF3, DPH1, DPT, DPY19L4, DST, DTWD1, DTX2, DUS4L, DYNC2LI1, DYNLL1, DYNLRB1, EDEM2, EEF1A2, EHD4, EIF2S2, EIF6, ELOVL3, ENPEP, ENTPD7, EPB41L1, ERGIC3, ERICH4, ERLEC1, ERP29, ESR2, ESYT3, EVPL, EXOSC5, EXOSC6, EXOSC9, F2, F5, FADS1, FADS2, FADS3, FAIM, FAM117B, FAM161B, FAM177B, FAM180B, FAM43B, FBF1, FBXL15, FBXW4, FCSK, FEN1, FES, FGF17, FGL1, FHL5, FKBP7, FN1, FNBP4, FNDC11, FNTB, FOLH1, FRA10AC1, FRYL, FSBP, FUBP1, FURIN, GAB4, GABBR1, GABPB1, GAL3ST4, GALK1, GATA2, GATC, GBF1, GDF5, GEN1, GFRA2, GGCX, GGT7, GIPC2, GLG1, GLMP, GMEB2, GMPPB, GNAI2, GNAT1, GOLGA6A, GPC2, GPN3, GPR22, GPR63, GPR75, GPR84, GPX1, GPX5, GPX6, GRB2, GSS, GSTO1, GSTO2, GTSF1, H1-1, H1-2, H1-3, H1-4, H1-5, H1-6, H2AC11, H2AC13, H2AC6, H2AC7, H2BC11, H2BC12, H2BC13, H2BC15, H2BC4, H2BC5, H3-3B, H3C12, H3C4, H4C11, H4C3, H4C8, HARBI1, HAS3, HBB, HBD, HBP1, HCAR1, HDC, HEATR4, HECTD4, HELLS, HELZ2, HEMK1, HFE, HHEX, HHIPL2, HIC1, HIPK1, HMGN4, HNF1A, HNRNPA1, HNRNPM, HNRNPUL1, HPS6, HSPA2, HSPA4, HVCN1, HYAL1, HYAL3, HYKK, ICA1L, IDE, IFI35, IFITM2, IFRD2, IFT80, IHO1, IL11RA, IL27, IL34, ILF3, INA, INKA1, IP6K1, IP6K2, IREB2, IRF5, ITCH, ITPKA, JADE2, JMJD7, KBTBD4, KBTBD6, KBTBD7, KCNIP2, KCNN3, KCNS3, KDM6B, KIF11, KLHDC10, KLHDC7B, KLHDC8B, KMT5A, KNTC1, KPNA4, LAMB2, LAMTOR4, LAT, LIME1, LMF2, LOXL1, LPA, LPL, LRP4, LTK, MAD2L1, MADD, MAGI3, MAIP1, MAP1LC3A, MAPK8IP2, MAPKAPK5, MAPKBP1, MARCHF2, MARK4, MAS1, MAS1L, MAT2A, MAX, MBD2, MBP, MCM4, MCM7, MDK, MECOM, MED22, MEOX1, METTL16, MGA, MIA3, MIGA1, MLKL, MMP24, MNS1, MNT, MON1A, MORF4L1, MPHOSPH9, MPND, MRAS, MROH8, MRPL18, MRPL38, MSGN1, MST1, MST1R, MTCH2, MTHFD1, MTRFR, MYBPC3, MYH7B, MYL2, NAA25, NAA38, NAA80, NAF1, NBEAL1, NBR1, NCAPH2, NCKIPSD, NCOA6, NDRG3, NDUFAF1, NDUFAF3, NDUFS3, NECTIN2, NEURL1, NEXN, NFAT5, NFATC2IP, NFE2, NFKB2, NFS1, NFXL1, NICN1, NIP7, NKAPL, NKPD1, NKX2-5, NLRP6, NME9, NOA1, NOB1, NOC3L, NOL11, NPAT, NPIPB6, NPM2, NQO1, NR1H3, NT5C2, NUDT2, NUP160, NUPR1, NUSAP1, NYAP1, OASL, OCIAD1, OCIAD2, OGA, OGFOD2, OLFML3, OPRL1, OR10AG1, OR10C1, OR11A1, OR12D3, OR14J1, OR2AE1, OR2B2, OR2B3, OR2B6, OR2H1, OR2H2, OR2J2, OR2J3, OR2W1, OR2W3, OR4A16, OR4B1, OR4C11, OR4S1, OR4X2, OR51V1, OR52A1, OR5AR1, OR5F1, OR5T3, OR5V1, OR8J1, OR8K1, OVCA2, P2RX4, P4HTM, PACSIN3, PAPLN, PAQR6, PARP1, PCGF6, PCM1, PCSK7, PDAP1, PDCD11, PDE1C, PDE5A, PDF, PDGFD, PDPR, PER1, PFAS, PGBD1, PGGHG, PHETA1, PHTF1, PIGU, PIK3CB, PILRA, PILRB, PITPNC1, PITPNM2, PITX3, PLA2G15, PLA2G4B, PLCE1, PLEK, PLEKHA3, PLEKHG3, PLEKHH2, PLG, PMF1, PML, PMVK, POGLUT3, POLI, POLR2B, POM121L2, POMZP3, POP5, PPDPF, PPP1CB, PPP1R36, PPP1R37, PPP4R3A, PPRC1, PRAM1, PRKAR2A, PRKAR2B, PRKDC, PRKRA, PROCR, PRPF6, PRRX1, PRSS16, PRSS3, PRTG, PSD, PSEN1, PSMA4, PSMC3, PSMD13, PSMD7, PSME4, PTCD1, PTGES3L, PTPMT1, PTPN11, PTPN22, PTPRJ, PVRIG, QRICH1, QTRT1, RAB15, RAB23, RABEP2, RAD51AP2, RAD54B, RALY, RAPH1, RAPSN, RASSF1, RBL1, RBM25, RBM5, RBM6, REEP4, REST, RETSAT, REXO4, RFWD3, RGS19, RHBDD2, RHOA, RIBC2, RIC8A, RILPL2, RND2, RNF10, RNF123, RNF181, RPA1, RPAP1, RPEL1, RPH3A, RPL27, RPL6, RPL7A, RPN1, RPN2, RSBN1, RSRC2, RTEL1, RTN4RL1, RUNDC1, SACK1C, SAMD7, SAMHD1, SATB2, SBF2, SBNO1, SBSPON, SCAND1, SCAND3, SCGB1C1, SCGN, SCHIP1, SEC62, SELL, SELP, SEMA3F, SEMA4A, SERINC1, SERPINF1, SERPINF2, SF3B3, SFR1, SFTPB, SGF29, SGSM2, SH2B1, SH2B3, SH3GL1, SH3PXD2A, SHQ1, SHROOM1, SIDT2, SIGIRR, SIK3, SIRAL2, SIRT3, SLAIN2, SLC10A4, SLC17A1, SLC17A2, SLC17A3, SLC17A4, SLC19A2, SLC22A2, SLC22A3, SLC25A28, SLC25A35, SLC25A44, SLC26A4, SLC26A6, SLC27A2, SLC2A12, SLC2A4RG, SLC2A6, SLC39A13, SLC3A1, SLC44A2, SLC68A1, SLC6A18, SLC6A19, SLK, SMC1B, SMC4, SMC6, SMG5, SMG6, SMIM43, SMUG1, SMYD4, SNRNP35, SNTB2, SPACDR, SPATS2L, SPDYA, SPI1, SPIDR, SPNS1, SPOCD1, SPPL3, SPTB, SPTBN1, SPTBN5, SRR, SRSF9, SSC4D, ST3GAL2, STAG3, STAP2, STARD6, STING1, STKLD1, STMN3, STN1, STOML1, STUM, SULT1A1, SULT1A2, SURF1, SURF2, SURF4, SURF6, SWAP70, SYCE3, SYNE2, TAF1A, TAF5, TAF6, TAGLN, TANGO6, TBC1D12, TBC1D32, TCEA2, TCF21, TCTA, TEC, TEN1, TERF1, TERF2, TERT, TES, TGFB1, TGIF2, TGS1, THADA, THAP5, TIPARP, TLDC2, TMED6, TMEM106A, TMEM107, TMEM116, TMEM150A, TMEM170A, TMEM258, TMEM68, TMEM79, TMEM88, TMEM91, TNFRSF6B, TNPO3, TOGARAM2, TOMM40, TP53INP2, TPD52L2, TRAFD1, TRAIP, TRAPPC14, TREX1, TRIAP1, TRIM27, TRIM38, TRIM4, TRIM47, TRIM58, TRIM59, TRIM64C, TRIM65, TRMT61B, TRPC3, TRPC4AP, TSC22D4, TSPAN15, TSPAN33, TSPYL6, TSR1, TTN, TUBG2, TUFM, TYMP, TYRO3, TYW5, UBA7, UBAP1, UBAP2, UBD, UBE2D2, UBE2R2, UBXN6, UCKL1, UFL1, UFSP1, UNC119B, UNC13D, UNK, UPK3A, UPK3B, UQCC1, USP39, USP4, UTP4, VAMP2, VAMP5, VAMP8, VAT1, VIRMA, VPS18, VPS4A, VSNL1, VWF, WBP1L, WBP2, WDR12, WDR6, WDR81, WEE1, WWP2, XPO6, XPO7, ZAR1, ZBED8L, ZBTB1, ZBTB25, ZBTB38, ZBTB46, ZBTB7B, ZC3HC1, ZCCHC10, ZCCHC8, ZCWPW1, ZFHX3, ZFP1, ZFP36L2, ZFYVE1, ZGPAT, ZKSCAN1, ZKSCAN3, ZKSCAN4, ZKSCAN5, ZKSCAN8, ZNF165, ZNF184, ZNF208, ZNF236, ZNF257, ZNF3, ZNF311, ZNF322, ZNF391, ZNF394, ZNF408, ZNF429, ZNF451, ZNF462, ZNF493, ZNF655, ZNF676, ZNF708, ZNF729, ZNF789, ZNF98, ZP3, ZPR1, ZSCAN12, ZSCAN16, ZSCAN21, ZSCAN23, ZSCAN25, ZSCAN31, ZSCAN9, ZZZ3
Column: 41467_2025_63707_MOESM11_ESM.xlsx-Supplementary_Data_9-Unnamed_1

Genes (913): A4GNT, AARS1, AARSD1, ABCB9, ABCC2, ABHD16B, ABI2, ABT1, ACAD10, ACAD9, ACAT1, ACAT2, ACOT2, ACOT4, ACOX1, ACP2, ACSM6, ACSS2, ACTRT3, ACYP2, ADAM15, ADAMTS13, ADAMTS7, AGBL2, AHCY, AIDA, AK5, AKAP5, ALDH2, AMBRA1, AMIGO3, AMT, AP4B1, AP4M1, APEH, APOA5, APOB, APOC1, APOC2, APOC4, APOE, AQP7, ARFGAP2, ARFRP1, ARHGAP1, ARIH2, ARL4D, ARL6IP4, ARMC8, ARMH3, ARPC1A, ARPC1B, ARSA, AS3MT, ASAH1, ASB3, ASIP, ATG13, ATM, ATP2A1, ATP5MF, ATP5MK, ATP6V0A2, ATP8B4, ATRIP, ATXN2, ATXN2L, AURKB, AXL, B9D2, BAG2, BANP, BBS7, BCAM, BCAP29, BCAR1, BCAS2, BCKDHA, BCL2L15, BCL3, BEND6, BET1L, BGLAP, BNIP1, BORCS6, BORCS7, BRAP, BRCA1, BROX, BSN, BTN1A1, BTN2A1, BTN2A2, BTN3A1, BTN3A2, BTN3A3, BUD13, BUD31, C11orf65, C12orf43, C18orf54, C1QTNF4, C2orf68, C2orf69, C3orf18, C3orf62, CACFD1, CACNA2D2, CALHM2, CAMKK2, CAMKV, CARF, CARMIL1, CATSPERB, CAV1, CAV2, CBLC, CBX5, CCDC62, CCDC71, CCDC88C, CCDC97, CCNA2, CD19, CD28, CDA, CDHR4, CDK2AP1, CDK3, CEACAM16, CEL, CELF1, CEP250, CEP70, CFAP43, CFAP58, CFDP1, CHAC2, CHAF1A, CHD3, CHKB, CHMP4B, CHRNA3, CHRNA5, CHRNB4, CHST6, CHTF8, CHURC1, CIMAP1A, CIMAP1B, CKAP5, CLEC18A, CLIP1, CLN3, CLPTM1L, CNNM2, CNPY4, CNRIP1, COG4, COG5, COG8, COL17A1, COPS6, COPZ1, COQ5, COX15, COX6A1, CPNE1, CPSF4, CPT1B, CREB3L1, CSTPP1, CTC1, CTRB1, CTSH, CUEDC2, CUL5, CUTC, CUX2, CWH43, CXXC5, CYB561D2, CYB5D1, CYP20A1, CYP2A6, CYP2C18, CYP2C19, CYP2C8, CYP2C9, CYP3A43, CYP3A5, CYP3A7, DAG1, DALRD3, DCAF12, DCAF4, DCLRE1B, DCST1, DCST2, DDB2, DDX19A, DDX19B, DGKZ, DHX58, DMRT1, DMTN, DNAH2, DNAJA1, DNAJB4, DNAJC5, DOCK3, DOK2, DPF3, DPH1, DPT, DPY19L4, DST, DTWD1, DTX2, DUS4L, DYNC2LI1, DYNLL1, DYNLRB1, EDEM2, EEF1A2, EHD4, EIF2S2, EIF6, ELOVL3, ENPEP, ENTPD7, EPB41L1, ERGIC3, ERICH4, ERLEC1, ERP29, ESR2, ESYT3, EVPL, EXOSC5, EXOSC6, EXOSC9, F2, F5, FADS1, FADS2, FADS3, FAIM, FAM117B, FAM161B, FAM177B, FAM180B, FAM43B, FBF1, FBXL15, FBXW4, FCSK, FEN1, FES, FGF17, FGL1, FHL5, FKBP7, FN1, FNBP4, FNDC11, FNTB, FOLH1, FRA10AC1, FRYL, FSBP, FUBP1, FURIN, GAB4, GABBR1, GABPB1, GAL3ST4, GALK1, GATA2, GATC, GBF1, GDF5, GEN1, GFRA2, GGCX, GGT7, GIPC2, GLG1, GLMP, GMEB2, GMPPB, GNAI2, GNAT1, GOLGA6A, GPC2, GPN3, GPR22, GPR63, GPR75, GPR84, GPX1, GPX5, GPX6, GRB2, GSS, GSTO1, GSTO2, GTSF1, H1-1, H1-2, H1-3, H1-4, H1-5, H1-6, H2AC11, H2AC13, H2AC6, H2AC7, H2BC11, H2BC12, H2BC13, H2BC15, H2BC4, H2BC5, H3-3B, H3C12, H3C4, H4C11, H4C2, H4C3, H4C8, HARBI1, HAS3, HBB, HBD, HBP1, HCAR1, HDC, HEATR4, HECTD4, HELLS, HELZ2, HEMK1, HFE, HHEX, HHIPL2, HIC1, HIPK1, HMGN4, HNF1A, HNRNPA1, HNRNPM, HNRNPUL1, HPS6, HSPA2, HSPA4, HVCN1, HYAL1, HYAL3, HYKK, ICA1L, IDE, IFI35, IFITM2, IFRD2, IFT80, IHO1, IL11RA, IL27, IL34, ILF3, INA, INKA1, IP6K1, IP6K2, IREB2, IRF5, ITCH, ITPKA, JADE2, JMJD7, KBTBD4, KBTBD6, KBTBD7, KCNIP2, KCNN3, KCNS3, KDM6B, KIF11, KLHDC10, KLHDC7B, KLHDC8B, KMT5A, KNTC1, KPNA4, LAMB2, LAMTOR4, LAT, LIME1, LMF2, LOXL1, LPA, LPL, LRP4, LTK, MAD2L1, MADD, MAGI3, MAIP1, MAP1LC3A, MAPK8IP2, MAPKAPK5, MAPKBP1, MARCHF2, MARK4, MAS1, MAS1L, MAT2A, MAX, MBD2, MBP, MCM4, MCM7, MDK, MECOM, MED22, MEOX1, METTL16, MGA, MIA3, MIGA1, MLKL, MMP24, MNS1, MNT, MON1A, MORF4L1, MPHOSPH9, MPND, MRAS, MROH8, MRPL18, MRPL38, MSGN1, MST1, MST1R, MTCH2, MTHFD1, MTRFR, MYBPC3, MYH7B, MYL2, NAA25, NAA38, NAA80, NAF1, NBEAL1, NBR1, NCAPH2, NCKIPSD, NCOA6, NDRG3, NDUFAF1, NDUFAF3, NDUFS3, NECTIN2, NEURL1, NEXN, NFAT5, NFATC2IP, NFE2, NFKB2, NFS1, NFXL1, NICN1, NIP7, NKAPL, NKPD1, NKX2-5, NLRP6, NME9, NOA1, NOB1, NOC3L, NOL11, NPAT, NPIPB6, NPM2, NQO1, NR1H3, NT5C2, NUDT2, NUP160, NUPR1, NUSAP1, NYAP1, OASL, OCIAD1, OCIAD2, OGA, OGFOD2, OLFML3, OPRL1, OR10AG1, OR10C1, OR11A1, OR12D3, OR14J1, OR2AE1, OR2B2, OR2B3, OR2B6, OR2H1, OR2H2, OR2J2, OR2J3, OR2W1, OR2W3, OR4A16, OR4B1, OR4C11, OR4S1, OR4X2, OR51V1, OR52A1, OR5AR1, OR5F1, OR5T3, OR5V1, OR8J1, OR8K1, OVCA2, P2RX4, P4HTM, PACSIN3, PAPLN, PAQR6, PARP1, PCGF6, PCM1, PCSK7, PDAP1, PDCD11, PDE1C, PDE5A, PDF, PDGFD, PDPR, PER1, PFAS, PGBD1, PGGHG, PHETA1, PHTF1, PIGU, PIK3CB, PILRA, PILRB, PITPNC1, PITPNM2, PITX3, PLA2G15, PLA2G4B, PLCE1, PLEK, PLEKHA3, PLEKHG3, PLEKHH2, PLG, PMF1, PML, PMVK, POGLUT3, POLI, POLR2B, POM121L2, POMZP3, POP5, PPDPF, PPP1CB, PPP1R36, PPP1R37, PPP4R3A, PPRC1, PRAM1, PRKAR2A, PRKAR2B, PRKDC, PRKRA, PROCR, PRPF6, PRRX1, PRSS16, PRSS3, PRTG, PSD, PSEN1, PSMA4, PSMC3, PSMD13, PSMD7, PSME4, PTCD1, PTGES3L, PTPMT1, PTPN11, PTPN22, PTPRJ, PVRIG, QRICH1, QTRT1, RAB15, RAB23, RABEP2, RAD51AP2, RAD54B, RALY, RAPH1, RAPSN, RASSF1, RBL1, RBM25, RBM5, RBM6, REEP4, REST, RETSAT, REXO4, RFWD3, RGS19, RHBDD2, RHOA, RIBC2, RIC8A, RILPL2, RND2, RNF10, RNF123, RNF181, RPA1, RPAP1, RPEL1, RPH3A, RPL27, RPL6, RPL7A, RPN1, RPN2, RSBN1, RSRC2, RTEL1, RTN4RL1, RUNDC1, SACK1C, SAMD7, SAMHD1, SATB2, SBF2, SBNO1, SBSPON, SCAND1, SCAND3, SCGB1C1, SCGN, SCHIP1, SEC62, SELL, SELP, SEMA3F, SEMA4A, SERINC1, SERPINF1, SERPINF2, SF3B3, SFR1, SFTPB, SGF29, SGSM2, SH2B1, SH2B3, SH3GL1, SH3PXD2A, SHQ1, SHROOM1, SIDT2, SIGIRR, SIK3, SIRAL2, SIRT3, SLAIN2, SLC10A4, SLC17A1, SLC17A2, SLC17A3, SLC17A4, SLC19A2, SLC22A2, SLC22A3, SLC25A28, SLC25A35, SLC25A44, SLC26A4, SLC26A6, SLC27A2, SLC2A12, SLC2A4RG, SLC2A6, SLC39A13, SLC3A1, SLC44A2, SLC68A1, SLC6A18, SLC6A19, SLK, SMC1B, SMC4, SMC6, SMG5, SMG6, SMIM43, SMUG1, SMYD4, SNRNP35, SNTB2, SPACDR, SPATS2L, SPDYA, SPI1, SPIDR, SPNS1, SPOCD1, SPPL3, SPTB, SPTBN1, SPTBN5, SRR, SRSF9, SSC4D, ST3GAL2, STAG3, STAP2, STARD6, STING1, STKLD1, STMN3, STN1, STOML1, STUM, SULT1A1, SULT1A2, SURF1, SURF2, SURF4, SURF6, SWAP70, SYCE3, SYNE2, TAF1A, TAF5, TAF6, TAGLN, TANGO6, TBC1D12, TBC1D32, TCEA2, TCF21, TCTA, TEC, TEN1, TERF1, TERF2, TERT, TES, TGFB1, TGIF2, TGS1, THADA, THAP5, TIPARP, TLDC2, TMED6, TMEM106A, TMEM107, TMEM116, TMEM150A, TMEM170A, TMEM258, TMEM68, TMEM79, TMEM88, TMEM91, TNFRSF6B, TNPO3, TOGARAM2, TOMM40, TP53INP2, TPD52L2, TRAFD1, TRAIP, TRAPPC14, TREX1, TRIAP1, TRIM27, TRIM38, TRIM4, TRIM47, TRIM58, TRIM59, TRIM64C, TRIM65, TRMT61B, TRPC3, TRPC4AP, TSC22D4, TSPAN15, TSPAN33, TSPYL6, TSR1, TTN, TUBG2, TUFM, TYMP, TYRO3, TYW5, UBA7, UBAP1, UBAP2, UBD, UBE2D2, UBE2R2, UBXN6, UCKL1, UFL1, UFSP1, UNC119B, UNC13D, UNK, UPK3A, UPK3B, UQCC1, USP39, USP4, UTP4, VAMP2, VAMP5, VAMP8, VAT1, VIRMA, VPS18, VPS4A, VSNL1, VWF, WBP1L, WBP2, WDR12, WDR6, WDR81, WEE1, WWP2, XPO6, XPO7, ZAR1, ZBED8L, ZBTB1, ZBTB25, ZBTB38, ZBTB46, ZBTB7B, ZC3HC1, ZCCHC10, ZCCHC8, ZCWPW1, ZFHX3, ZFP1, ZFP36L2, ZFYVE1, ZGPAT, ZKSCAN1, ZKSCAN3, ZKSCAN4, ZKSCAN5, ZKSCAN8, ZNF165, ZNF184, ZNF208, ZNF236, ZNF257, ZNF3, ZNF311, ZNF322, ZNF391, ZNF394, ZNF408, ZNF429, ZNF451, ZNF462, ZNF493, ZNF655, ZNF676, ZNF708, ZNF729, ZNF789, ZNF98, ZP3, ZPR1, ZSCAN12, ZSCAN16, ZSCAN21, ZSCAN23, ZSCAN25, ZSCAN31, ZSCAN9, ZZZ3
Column: 41467_2025_63707_MOESM11_ESM.xlsx-Supplementary_Data_9-Unnamed_2

Genes (914): A4GNT, AARS1, AARSD1, ABCB9, ABCC2, ABHD16B, ABI2, ABT1, ACAD10, ACAD9, ACAT1, ACAT2, ACOT2, ACOT4, ACOX1, ACP2, ACSM6, ACSS2, ACTRT3, ACYP2, ADAM15, ADAMTS13, ADAMTS7, AGBL2, AHCY, AIDA, AK5, AKAP5, ALDH2, AMBRA1, AMIGO3, AMT, AP4B1, AP4M1, APEH, APOA5, APOB, APOC1, APOC2, APOC4, APOE, AQP7, ARFGAP2, ARFRP1, ARHGAP1, ARIH2, ARL4D, ARL6IP4, ARMC8, ARMH3, ARPC1A, ARPC1B, ARSA, AS3MT, ASAH1, ASB3, ASIP, ATG13, ATM, ATP2A1, ATP5MF, ATP5MK, ATP6V0A2, ATP8B4, ATRIP, ATXN2, ATXN2L, AURKB, AXL, B9D2, BAG2, BANP, BBS7, BCAM, BCAP29, BCAR1, BCAS2, BCKDHA, BCL2L15, BCL3, BEND6, BET1L, BGLAP, BNIP1, BORCS6, BORCS7, BRAP, BRCA1, BROX, BSN, BTN1A1, BTN2A1, BTN2A2, BTN3A1, BTN3A2, BTN3A3, BUD13, BUD31, C11orf65, C12orf43, C18orf54, C1QTNF4, C2orf68, C2orf69, C3orf18, C3orf62, CACFD1, CACNA2D2, CALHM2, CAMKK2, CAMKV, CARF, CARMIL1, CATSPERB, CAV1, CAV2, CBLC, CBX5, CCDC62, CCDC71, CCDC88C, CCDC97, CCNA2, CD19, CD28, CDA, CDHR4, CDK2AP1, CDK3, CEACAM16, CEL, CELF1, CEP250, CEP70, CFAP43, CFAP58, CFDP1, CHAC2, CHAF1A, CHD3, CHKB, CHMP4B, CHRNA3, CHRNA5, CHRNB4, CHST6, CHTF8, CHURC1, CIMAP1A, CIMAP1B, CKAP5, CLEC18A, CLIP1, CLN3, CLPTM1L, CNNM2, CNPY4, CNRIP1, COG4, COG5, COG8, COL17A1, COPS6, COPZ1, COQ5, COX15, COX6A1, CPNE1, CPSF4, CPT1B, CREB3L1, CSTPP1, CTC1, CTRB1, CTSH, CUEDC2, CUL5, CUTC, CUX2, CWH43, CXXC5, CYB561D2, CYB5D1, CYP20A1, CYP2A6, CYP2C18, CYP2C19, CYP2C8, CYP2C9, CYP3A43, CYP3A5, CYP3A7, DAG1, DALRD3, DCAF12, DCAF4, DCLRE1B, DCST1, DCST2, DDB2, DDX19A, DDX19B, DGKZ, DHX58, DMRT1, DMTN, DNAH2, DNAJA1, DNAJB4, DNAJC5, DOCK3, DOK2, DPF3, DPH1, DPT, DPY19L4, DST, DTWD1, DTX2, DUS4L, DYNC2LI1, DYNLL1, DYNLRB1, EDEM2, EEF1A2, EHD4, EIF2S2, EIF6, ELOVL3, ENPEP, ENTPD7, EPB41L1, ERGIC3, ERICH4, ERLEC1, ERP29, ESR2, ESYT3, EVPL, EXOSC5, EXOSC6, EXOSC9, F2, F5, FADS1, FADS2, FADS3, FAIM, FAM117B, FAM161B, FAM177B, FAM180B, FAM43B, FBF1, FBXL15, FBXW4, FCSK, FEN1, FES, FGF17, FGL1, FHL5, FKBP7, FN1, FNBP4, FNDC11, FNDC3A, FNTB, FOLH1, FRA10AC1, FRYL, FSBP, FUBP1, FURIN, GAB4, GABBR1, GABPB1, GAL3ST4, GALK1, GATA2, GATC, GBF1, GDF5, GEN1, GFRA2, GGCX, GGT7, GIPC2, GLG1, GLMP, GMEB2, GMPPB, GNAI2, GNAT1, GOLGA6A, GPC2, GPN3, GPR22, GPR63, GPR75, GPR84, GPX1, GPX5, GPX6, GRB2, GSS, GSTO1, GSTO2, GTSF1, H1-1, H1-2, H1-3, H1-4, H1-5, H1-6, H2AC11, H2AC13, H2AC6, H2AC7, H2BC11, H2BC12, H2BC13, H2BC15, H2BC4, H2BC5, H3-3B, H3C12, H3C4, H4C11, H4C2, H4C3, H4C8, HARBI1, HAS3, HBB, HBD, HBP1, HCAR1, HDC, HEATR4, HECTD4, HELLS, HELZ2, HEMK1, HFE, HHEX, HHIPL2, HIC1, HIPK1, HMGN4, HNF1A, HNRNPA1, HNRNPM, HNRNPUL1, HPS6, HSPA2, HSPA4, HVCN1, HYAL1, HYAL3, HYKK, ICA1L, IDE, IFI35, IFITM2, IFRD2, IFT80, IHO1, IL11RA, IL27, IL34, ILF3, INA, INKA1, IP6K1, IP6K2, IREB2, IRF5, ITCH, ITPKA, JADE2, JMJD7, KBTBD4, KBTBD6, KBTBD7, KCNIP2, KCNN3, KCNS3, KDM6B, KIF11, KLHDC10, KLHDC7B, KLHDC8B, KMT5A, KNTC1, KPNA4, LAMB2, LAMTOR4, LAT, LIME1, LMF2, LOXL1, LPA, LPL, LRP4, LTK, MAD2L1, MADD, MAGI3, MAIP1, MAP1LC3A, MAPK8IP2, MAPKAPK5, MAPKBP1, MARCHF2, MARK4, MAS1, MAS1L, MAT2A, MAX, MBD2, MBP, MCM4, MCM7, MDK, MECOM, MED22, MEOX1, METTL16, MGA, MIA3, MIGA1, MLKL, MMP24, MNS1, MNT, MON1A, MORF4L1, MPHOSPH9, MPND, MRAS, MROH8, MRPL18, MRPL38, MSGN1, MST1, MST1R, MTCH2, MTHFD1, MTRFR, MYBPC3, MYH7B, MYL2, NAA25, NAA38, NAA80, NAF1, NBEAL1, NBR1, NCAPH2, NCKIPSD, NCOA6, NDRG3, NDUFAF1, NDUFAF3, NDUFS3, NECTIN2, NEURL1, NEXN, NFAT5, NFATC2IP, NFE2, NFKB2, NFS1, NFXL1, NICN1, NIP7, NKAPL, NKPD1, NKX2-5, NLRP6, NME9, NOA1, NOB1, NOC3L, NOL11, NPAT, NPIPB6, NPM2, NQO1, NR1H3, NT5C2, NUDT2, NUP160, NUPR1, NUSAP1, NYAP1, OASL, OCIAD1, OCIAD2, OGA, OGFOD2, OLFML3, OPRL1, OR10AG1, OR10C1, OR11A1, OR12D3, OR14J1, OR2AE1, OR2B2, OR2B3, OR2B6, OR2H1, OR2H2, OR2J2, OR2J3, OR2W1, OR2W3, OR4A16, OR4B1, OR4C11, OR4S1, OR4X2, OR51V1, OR52A1, OR5AR1, OR5F1, OR5T3, OR5V1, OR8J1, OR8K1, OVCA2, P2RX4, P4HTM, PACSIN3, PAPLN, PAQR6, PARP1, PCGF6, PCM1, PCSK7, PDAP1, PDCD11, PDE1C, PDE5A, PDF, PDGFD, PDPR, PER1, PFAS, PGBD1, PGGHG, PHETA1, PHTF1, PIGU, PIK3CB, PILRA, PILRB, PITPNC1, PITPNM2, PITX3, PLA2G15, PLA2G4B, PLCE1, PLEK, PLEKHA3, PLEKHG3, PLEKHH2, PLG, PMF1, PML, PMVK, POGLUT3, POLI, POLR2B, POM121L2, POMZP3, POP5, PPDPF, PPP1CB, PPP1R36, PPP1R37, PPP4R3A, PPRC1, PRAM1, PRKAR2A, PRKAR2B, PRKDC, PRKRA, PROCR, PRPF6, PRRX1, PRSS16, PRSS3, PRTG, PSD, PSEN1, PSMA4, PSMC3, PSMD13, PSMD7, PSME4, PTCD1, PTGES3L, PTPMT1, PTPN11, PTPN22, PTPRJ, PVRIG, QRICH1, QTRT1, RAB15, RAB23, RABEP2, RAD51AP2, RAD54B, RALY, RAPH1, RAPSN, RASSF1, RBL1, RBM25, RBM5, RBM6, REEP4, REST, RETSAT, REXO4, RFWD3, RGS19, RHBDD2, RHOA, RIBC2, RIC8A, RILPL2, RND2, RNF10, RNF123, RNF181, RPA1, RPAP1, RPEL1, RPH3A, RPL27, RPL6, RPL7A, RPN1, RPN2, RSBN1, RSRC2, RTEL1, RTN4RL1, RUNDC1, SACK1C, SAMD7, SAMHD1, SATB2, SBF2, SBNO1, SBSPON, SCAND1, SCAND3, SCGB1C1, SCGN, SCHIP1, SEC62, SELL, SELP, SEMA3F, SEMA4A, SERINC1, SERPINF1, SERPINF2, SF3B3, SFR1, SFTPB, SGF29, SGSM2, SH2B1, SH2B3, SH3GL1, SH3PXD2A, SHQ1, SHROOM1, SIDT2, SIGIRR, SIK3, SIRAL2, SIRT3, SLAIN2, SLC10A4, SLC17A1, SLC17A2, SLC17A3, SLC17A4, SLC19A2, SLC22A2, SLC22A3, SLC25A28, SLC25A35, SLC25A44, SLC26A4, SLC26A6, SLC27A2, SLC2A12, SLC2A4RG, SLC2A6, SLC39A13, SLC3A1, SLC44A2, SLC68A1, SLC6A18, SLC6A19, SLK, SMC1B, SMC4, SMC6, SMG5, SMG6, SMIM43, SMUG1, SMYD4, SNRNP35, SNTB2, SPACDR, SPATS2L, SPDYA, SPI1, SPIDR, SPNS1, SPOCD1, SPPL3, SPTB, SPTBN1, SPTBN5, SRR, SRSF9, SSC4D, ST3GAL2, STAG3, STAP2, STARD6, STING1, STKLD1, STMN3, STN1, STOML1, STUM, SULT1A1, SULT1A2, SURF1, SURF2, SURF4, SURF6, SWAP70, SYCE3, SYNE2, TAF1A, TAF5, TAF6, TAGLN, TANGO6, TBC1D12, TBC1D32, TCEA2, TCF21, TCTA, TEC, TEN1, TERF1, TERF2, TERT, TES, TGFB1, TGIF2, TGS1, THADA, THAP5, TIPARP, TLDC2, TMED6, TMEM106A, TMEM107, TMEM116, TMEM150A, TMEM170A, TMEM258, TMEM68, TMEM79, TMEM88, TMEM91, TNFRSF6B, TNPO3, TOGARAM2, TOMM40, TP53INP2, TPD52L2, TRAFD1, TRAIP, TRAPPC14, TREX1, TRIAP1, TRIM27, TRIM38, TRIM4, TRIM47, TRIM58, TRIM59, TRIM64C, TRIM65, TRMT61B, TRPC3, TRPC4AP, TSC22D4, TSPAN15, TSPAN33, TSPYL6, TSR1, TTN, TUBG2, TUFM, TYMP, TYRO3, TYW5, UBA7, UBAP1, UBAP2, UBD, UBE2D2, UBE2R2, UBXN6, UCKL1, UFL1, UFSP1, UNC119B, UNC13D, UNK, UPK3A, UPK3B, UQCC1, USP39, USP4, UTP4, VAMP2, VAMP5, VAMP8, VAT1, VIRMA, VPS18, VPS4A, VSNL1, VWF, WBP1L, WBP2, WDR12, WDR6, WDR81, WEE1, WWP2, XPO6, XPO7, ZAR1, ZBED8L, ZBTB1, ZBTB25, ZBTB38, ZBTB46, ZBTB7B, ZC3HC1, ZCCHC10, ZCCHC8, ZCWPW1, ZFHX3, ZFP1, ZFP36L2, ZFYVE1, ZGPAT, ZKSCAN1, ZKSCAN3, ZKSCAN4, ZKSCAN5, ZKSCAN8, ZNF165, ZNF184, ZNF208, ZNF236, ZNF257, ZNF3, ZNF311, ZNF322, ZNF391, ZNF394, ZNF408, ZNF429, ZNF451, ZNF462, ZNF493, ZNF655, ZNF676, ZNF708, ZNF729, ZNF789, ZNF98, ZP3, ZPR1, ZSCAN12, ZSCAN16, ZSCAN21, ZSCAN23, ZSCAN25, ZSCAN31, ZSCAN9, ZZZ3
Column: 41467_2025_63707_MOESM11_ESM.xlsx-Supplementary_Data_9-Unnamed_9

Genes (323): AARS1, AARSD1, ABCB9, ACAD10, ACP2, ACSS2, ACYP2, ADAMTS7, ALDH2, AMIGO3, AMT, AP4B1, APEH, APOA5, APOC1, APOE, ARFGAP2, ARFRP1, ARHGAP1, ARL6IP4, ARMH3, ASAH1, ATP2A1, ATP8B4, ATXN2, B9D2, BANP, BBS7, BCL2L15, BET1L, BGLAP, BRAP, BRCA1, BSN, BUD13, C1QTNF4, CAMKV, CAV1, CAV2, CBX5, CCDC88C, CCNA2, CD19, CDHR4, CDK2AP1, CELF1, CEP70, CFAP58, CFDP1, CHST6, CHTF8, CIMAP1A, CIMAP1B, CKAP5, CLEC18A, COG8, COL17A1, CSTPP1, CUL5, CUTC, CUX2, DAG1, DCAF4, DCLRE1B, DDB2, DDX19A, DDX19B, DOK2, DPF3, DPT, DUS4L, DYNLRB1, EDEM2, EIF2S2, EIF6, ELOVL3, ERP29, ESR2, ESYT3, EVPL, EXOSC6, EXOSC9, F2, F5, FADS2, FAIM, FAM180B, FBF1, FCSK, FGF17, FGF8, FN1, FNTB, FRYL, FSBP, GATA2, GBF1, GEN1, GGCX, GGT7, GMEB2, GMPPB, GNAT1, GPC2, GPR84, GPX1, GSS, HBB, HECTD4, HELLS, HELZ2, HHEX, HIC1, HIPK1, HNF1A, HNRNPA1, HSPA4, IFI35, IFT80, INA, INKA1, IP6K1, IREB2, IRF5, ITCH, ITPKA, JMJD7, KBTBD4, KBTBD6, KBTBD7, KCNIP2, KDM6B, KMT5A, KPNA4, LAT, LIME1, LPL, LRP4, LTK, MADD, MAGI3, MAP1LC3A, MAPKAPK5, MAPKBP1, MAT2A, MAX, MECOM, MIA3, MMP24, MON1A, MPHOSPH9, MRAS, MRPL38, MST1, MST1R, MTHFD1, MTRFR, MYBPC3, MYH7B, NAA25, NAA38, NBR1, NCOA6, NDUFS3, NECTIN2, NFATC2IP, NFE2, NFKB2, NICN1, NIP7, NKX2-5, NME9, NOA1, NPAT, NPM2, NPM3, NR1H3, OCIAD1, OGFOD2, OLFML3, OR4B1, OR51V1, PAPLN, PCM1, PDF, PDPR, PHETA1, PIGU, PIK3CB, PITPNM2, PITX3, PLA2G4B, PLCE1, PLEK, PMF1, POLI, PPP1CB, PPP4R3A, PROCR, PSD, PSEN1, PSMC3, PTGES3L, PTPMT1, PTPN11, PTPN22, PTPRJ, PVRIG, RABEP2, RAD54B, RALY, RAPSN, RBM25, RBM5, RBM6, RHOA, RIC8A, RILPL2, RND2, RNF123, RNF181, RPA1, RPAP1, RPEL1, RPL27, RPL6, RSBN1, RUNDC1, SACK1C, SAMD7, SAMHD1, SBF2, SBNO1, SCGB1C1, SCO2, SEC62, SEMA3F, SERPINF1, SFTPB, SH2B3, SH3PXD2A, SLC22A3, SLC25A44, SLC2A4RG, SLC2A6, SLC38A3, SLC39A13, SLC6A18, SMC4, SMC6, SMG6, SMIM43, SMYD4, SNTB2, SPDYA, SPI1, SPNS1, SPOCD1, SPTBN5, ST3GAL2, STAG3, STMN3, STN1, SURF6, SWAP70, TAF1A, TBC1D12, TCTA, TERF2, TERT, TGFB1, TGS1, THADA, TMED6, TMEM106A, TMEM116, TMEM150A, TMEM170A, TMEM68, TMEM88, TMEM91, TNFRSF6B, TOMM40, TP53INP2, TRAFD1, TRAIP, TRIM59, TRIM64C, TRIM65, TRMT61B, TRPC3, TRPC4AP, TYMP, TYRO3, UBA7, UBAP2, UBE2D2, UBE2R2, UNC13D, UQCC1, UTP4, VAMP5, VAMP8, VAT1, VPS4A, WBP2, WWP2, XPO7, ZAR1, ZBTB1, ZBTB25, ZBTB38, ZBTB46, ZCCHC8, ZFHX3, ZFP36L2, ZFYVE1, ZNF236, ZNF408, ZNF462, ZNF729, ZNF98, ZPR1
Column: 41467_2025_63707_MOESM13_ESM.xlsx-Supplementary_Data_11-Unnamed_5; 41467_2025_63707_MOESM13_ESM.xlsx-Supplementary_Data_11-Unnamed_6

Genes (498): AARS1, AARSD1, ABCB9, ABHD16B, ABHD17C, ACAD10, ACAP1, ACP2, ACSS2, ACYP2, ADAM15, ADAMTS7, AFMID, AGPAT4, AKAP5, ALDH2, ALOXE3, AMIGO3, AMT, AP4B1, APEH, APOA1, APOA2, APOA5, APOBR, APOC1, APOE, AQP11, ARFGAP2, ARFRP1, ARHGAP1, ARL6IP4, ARMC8, ARMH3, ASAH1, ATM, ATP2A1, ATP5MF, ATP8B4, ATXN2, AURKB, B9D2, BANP, BBS7, BCAP29, BCL2L15, BET1L, BGLAP, BRAP, BRCA1, BSN, BUD13, C12orf43, C1QTNF4, C1orf167, C3orf80, CACFD1, CAMKV, CAV1, CAV2, CBX5, CCDC88C, CCDC97, CCNA2, CD19, CDHR4, CDK12, CDK2AP1, CDK3, CELF1, CELSR2, CEP70, CFAP58, CFDP1, CHD3, CHST6, CHTF8, CIMAP1A, CIMAP1B, CKAP5, CLCN6, CLCN7, CLEC18A, CLIP1, CLN3, CLNS1A, COG8, COL17A1, COL4A1, COX15, COX6A1, CPSF4, CSTPP1, CTC1, CTCF, CUL5, CUTC, CUX2, CWH43, CYP2C18, DAG1, DCAF4, DCLRE1B, DCST1, DCST2, DDB2, DDX19A, DDX19B, DHX40, DNASE1, DNM2, DOK2, DPF3, DPT, DUS4L, DYNLRB1, EDEM2, EHBP1, EIF2B3, EIF2S2, EIF6, ELOVL3, ENPEP, ERP29, ESR2, ESYT3, EVPL, EXOSC6, EXOSC9, F2, F5, FADS2, FAIM, FAM180B, FANCC, FBF1, FBXL20, FCER1G, FCSK, FGA, FGF17, FGF8, FGG, FN1, FNDC11, FNTB, FOXO1, FRYL, FSBP, FURIN, GATA2, GBF1, GDI2, GEN1, GGCX, GGT7, GIGYF2, GLT8D1, GMEB2, GMPPB, GNAT1, GNL3, GPC2, GPR160, GPR22, GPR84, GPS2, GPX1, GSS, HBB, HEATR4, HECTD4, HELLS, HELZ2, HES7, HHEX, HIC1, HIPK1, HMBS, HNF1A, HNRNPA1, HNRNPR, HSD3B7, HSF5, HSPA4, IFI35, IFT80, INA, INKA1, IP6K1, IPO9, IREB2, IRF5, ITCH, ITPKA, JMJD7, KBTBD4, KBTBD6, KBTBD7, KCNIP2, KCNJ13, KDM6B, KIFAP3, KMT5A, KPNA4, L3MBTL3, LAT, LIME1, LMOD1, LOXL1, LPL, LRP4, LRRIQ4, LTK, MADD, MAGI3, MAP1LC3A, MAPKAPK5, MAPKBP1, MARCHF2, MAT2A, MATR3, MAX, MCM6, MECOM, MED1, MED22, MEPCE, MIA3, MMP24, MON1A, MPHOSPH9, MRAS, MRPL38, MST1, MST1R, MTHFD1, MTHFR, MTRFR, MXD4, MYBPC3, MYH7B, MYRF, NAA25, NAA38, NAF1, NBR1, NCAPH2, NCOA6, NDUFS2, NDUFS3, NECTIN2, NEK4, NEK6, NEURL4, NFATC2IP, NFE2, NFKB2, NFYC, NICN1, NIP7, NKX2-5, NLRC3, NME9, NOA1, NPAT, NPM2, NPM3, NR1H3, NTAN1, NUCLEOLIN, NUMB, NYAP1, OCIAD1, OGA, OGFOD2, OLFML3, OR4B1, OR51V1, PABPC4, PACSIN3, PAFAH1B1, PAIP2, PAPLN, PBRM1, PCM1, PDF, PDPR, PFAS, PHACTR1, PHC3, PHETA1, PIGU, PIK3CB, PILRA, PILRB, PITPNM2, PITX3, PLA2G4B, PLCE1, PLEK, PLEKHG4B, PMF1, POLI, PPP1CB, PPP1R35, PPP4R3A, PROCR, PRPF40A, PRSS3, PRSS53, PSD, PSEN1, PSMB7, PSMC3, PSRC1, PTGES3L, PTPMT1, PTPN11, PTPN22, PTPRJ, PTRH2, PVRIG, RABEP2, RAD54B, RALY, RANGRF, RAPH1, RAPSN, RBM25, RBM5, RBM6, RHOA, RIC8A, RILPL2, RND2, RNF123, RNF181, RNF43, RPA1, RPAP1, RPEL1, RPL27, RPL6, RPN2, RPRD1A, RPS8, RSBN1, RSF1, RSRC2, RTEL1, RUNDC1, SACK1C, SAMD7, SAMHD1, SBF2, SBNO1, SCGB1C1, SCO2, SEC62, SELE, SEMA3F, SERPINF1, SETD1A, SFTPB, SH2B3, SH3GL1, SH3PXD2A, SHISA4, SIRAL2, SIRT3, SLC22A3, SLC23A1, SLC25A44, SLC2A4RG, SLC2A6, SLC38A3, SLC39A13, SLC44A2, SLC6A18, SLC6A19, SLC6A3, SLX4, SMC1B, SMC4, SMC6, SMG6, SMIM43, SMYD4, SNTB2, SPACDR, SPCS1, SPDYA, SPDYE3, SPI1, SPNS1, SPOCD1, SPTBN5, ST3GAL2, STAG3, STMN3, STN1, STX1B, STX4, SULT1A1, SURF6, SWAP70, SYNE2, SYNGR2, TADA2B, TAF1A, TBC1D12, TBC1D14, TCTA, TERF1, TERF2, TERT, TGFB1, TGS1, THADA, TK1, TMED6, TMEM106A, TMEM107, TMEM116, TMEM150A, TMEM170A, TMEM68, TMEM88, TMEM91, TNFRSF6B, TNPO3, TOMM40, TP53INP2, TRAFD1, TRAIP, TRAP1, TRIM47, TRIM49B, TRIM59, TRIM64C, TRIM65, TRMT61B, TRPC3, TRPC4AP, TSC22D4, TSPYL6, TYMP, TYRO3, UBA7, UBAP2, UBE2D2, UBE2R2, UCKL1, UNC13D, UNK, UQCC1, USP8, UTP4, VAMP2, VAMP5, VAMP8, VAT1, VENTX, VKORC1, VPS11, VPS4A, WBP2, WEE1, WNT3, WWP2, XPO7, ZAR1, ZBTB1, ZBTB25, ZBTB38, ZBTB46, ZBTB7B, ZC3H4, ZCCHC8, ZCWPW1, ZFHX3, ZFP36L2, ZFPM2, ZFYVE1, ZGPAT, ZNF236, ZNF257, ZNF385A, ZNF408, ZNF436, ZNF462, ZNF512B, ZNF729, ZNF789, ZNF891, ZNF98, ZPR1
Column: 41467_2025_63707_MOESM14_ESM.xlsx-Supplementary_Data_12-Unnamed_1; 41467_2025_63707_MOESM14_ESM.xlsx-Supplementary_Data_12-Unnamed_2

Paper: PMC12485159 (part 1 of 4)
